Paper: PMC10093848
Gene lists read by software from the paper's tables and supplementary files (Rummagene). Names were converted to human gene symbols, whatever the organism studied; row order is not kept.

Column: ijms-24-06126.nxml--Protein
Caption: are involved in phosphorylation and dephosphorylation of NLRP3 inflammasome components to regulate inflammasome activity (**Table 2**)  Phosphorylation and dephosphorylation of NLRP3 inflammasome componentsMINK1JNK1AKTPP2APTPN22PKDPKAPyk2PAK1
Genes (12): TRIM31, STAMBP, ARIH2, HUWE1, TRIM65, STING1, TRAF3, USP8, UCHL5, MARCHF7, WDR48, CBLB

Column: ijms-24-06126.nxml--Unnamed_0
Genes (7): PTPA, PTPN22, AKT1, MINK1, MAPK8, PRKD1, PAK1
